Paper: PMC8222333
Gene lists read by software from the paper's tables and supplementary files (Rummagene). Names were converted to human gene symbols, whatever the organism studied; row order is not kept.

Column: 41467_2021_24017_MOESM3_ESM.xlsx-Figure2-Unnamed_16
Genes (41): ABRAXAS1 AADACL3 AMZ2 ARMCX1 ADAM30 AP3B1 ARHGAP36 AKAP10 ADGRL3 COA8 APAF1 AP1S3 ANKRD45 BUD23 BLOC1S1 BANF1 A1CF BRDT ADAM7 ANKRD13D ARL16 BLVRA AHCTF1 BRD8 C10orf67 ANTXRL ARL6 C16orf82 BRAF ARR3 ACAT1 ABHD6 BBOX1 ANKRD27 AKR1B10 ALS2 ATP1B4 BRIX1 ABCG5 ARL1 BOLL
